Paper: PMC8495063
Gene lists read by software from the paper's tables and supplementary files (Rummagene). Names were converted to human gene symbols, whatever the organism studied; row order is not kept.

Column: fgene-12-669217.nxml--Candidate_ID_genes
Caption: were classified as pathogenic/likely pathogenic and 5 SNVs as VUS in 12 ID cases (**Table 3**)  SNVs identified by WES in 12 patients with IDAMTreported Toone et al. (2003)IDSPHKA1KIF1AKIF7this studyCDK13HPRT1MCPH1reportedKDM5CPLA2G6CLCN2
Genes (9): DLGAP2 DMD DPP6 GRID2 MED13L RBFOX1 TCF4 TGM6 TSPAN5

Column: fgene-12-669217.nxml--Gene
Genes (11): AMT CDK13 CLCN2 HPRT1 IDS KDM5C KIF1A KIF7 MCPH1 PHKA1 PLA2G6
